Paper: PMC9502224
Source: Rummagene, which extracts columns of genes from supplementary tables. Genes are given as human symbols even where the study used another organism, and not in the table's order.

Column: ijms-23-10918.nxml--Type_of_Alternative_Splicing
Caption: been confirmed that MDTEs can function as vital controlling factors in other cancer types (**Table 3**)  The list of miRNAs dysregulated in various cancer types in the last 5 yearsDNA transposonTcMar-MarinerL2circFARSAME1JAM2CR1TcMar-TiggerCCNG2TXNIPSTARD13L1
Genes (14): SYK STAT2 MST1R VEGFA MDM2 CD44 NUMB CTNND1 FAS TP53BP2 CEACAM1 KDR MCL1 KLF6
